Paper: PMC10172395
Gene lists read by software from the paper's tables and supplementary files (Rummagene). Names were converted to human gene symbols, whatever the organism studied; row order is not kept.

Column: 41467_2023_38432_MOESM8_ESM.xlsx-Supplementary_Table_4-Gene_1_symbol_5end_fusion_partner
Caption: (G3) involving CDKN2A and TMEM17, which represents a mechanism for CDKN2A inactivation (Supplementary Data **5**)  Supplementary Data 5
Genes (168): DNAJC3 BMS1 DCN EBF1 DUS4L BACH2 ZNF451 CPD PEAR1 SERF1A ESF1 GNAL OLFML2A JMJD6 CCNI CFAP300 AMD1 CCDC80 ITGB8 CANX APOD KPNA1 PMP2 ARHGAP1 TMSB4Y VWA1 MTG1 PRKAA1 EPB41L2 ARSI LRAT HMGA2 RPS20 PARP8 ACAD8 IGK RPA1 PPIP5K1 KANSL1 TAF15 DHX40 ZNF708 POM121 SEC31A IGSF3 ARHGAP24 PSPC1 SOD2 PDE4DIP GALNT11 ADAMTS12 ELMO1 FKBP9 SIDT2 PCSK5 FAM133B PCM1 FBXL7 TMEM116 GRHL1 ZNF384 PLOD1 CYP4F11 NOTCH2NLA TARDBP KRT10 LMOD3 PTCD2 PKD2 COQ8B NSF FBXO25 RPLP1 PRIM1 SMG1 GOLGA2 UBE2R2 CLMP GOLPH3 NPEPPS ANKRD36B NPIPB5 SCD BANK1 HIVEP2 USP9Y HACL1 AHNAK SAMD5 MED8 BMPR1B CD44 CRIM1 TTC33 THBS2 PURB SYT8 NPL TFG SLC29A1 STAG3 CTSC FRG1 COL1A2 ZMYM5 AZGP1 ARID4B CDK6 LPP ARL17B PKP3 TRIM22 HIF3A KRT1 CDH11 HSPE1 CPAP FKBP5 ZNF91 AHR TNRC18 HR RPL38 DDX11 ADGRE5 DNAJA2 USP34 WIF1 ADAMTSL1 ASPA LRBA PCYOX1 SACK1D JARID2 WNK1 VPS13C AP3S1 PTPRZ1 FADS2 DENND2B RCOR1 CDKN2A RBAK DCBLD2 CFLAR RAB35 ZRSR2 PPP4R3B SAMHD1 UPK3B SNX27 MED1 ARL4A ATF1 CDK11B PDE1C PIK3C2G SHROOM4 BPTF ST6GALNAC5 ARL17A RNF152 MFGE8 NRCAM TRIM29 SS18 NAIP WASHC1

Column: 41467_2023_38432_MOESM8_ESM.xlsx-Supplementary_Table_4-Gene_2_symbol_3end_fusion_partner
Caption: (G3) involving CDKN2A and TMEM17, which represents a mechanism for CDKN2A inactivation (Supplementary Data **5**)  Supplementary Data 5
Genes (162): TAS2R19 RBAK LIMD1 FBN1 EIF4A2 BANK1 DNAJC3 OCLN CYTH1 RBMS2 SCD IL3RA ZNF430 FAM193B XAGE3 ATP5MC2 ST6GALNAC5 CDK11B TEAD1 AP3S1 PCSK5 SSX1 ADGRG7 LRRC71 GLB1L3 POM121 SSX4 GRHL1 GALNT11 YAP1 C3 PRKAA1 TRA ANO3 CCDC80 SSX2 TBC1D3 NEBL GLIS3 FABP5 CDC73 TAGLN PLXNB3 SRP19 CDKAL1 MINPP1 TMTC1 IGFBP5 CLMP CATSPER2 AHNAK LRRC37A2 NACA CAMK2A CPAP NBPF9 SCART1 HORMAD1 AHR TSTD3P ACE2 FN1 NUMBL ARL17B MOB4 DHX9 PLS3 TMEM17 GGNBP2 CHRDL1 PSPC1 RPLP1 SP140 SEC31A SNF8 BMPR1B LPA SASH1 IMMP2L CRLF2 SNTB1 COL3A1 IGK OTOGL SP9 HSP90AB1 TTYH2 ZNF723 CYB5R3 LTBP4 KRT10 PDZD2 PDE1C GJC3 METTL25B PMP2 ITGB1 KRT1 LPP APOD FRG1 GGT1 ELOVL1 DHX35 COLQ PKD2 JAK2 COL1A1 FAM133B DISP2 AOAH PMS2 CYP4F11 KRABD5 WDR3 ZMYM5 HMGN2 WWOX RBM46 PCBP2 SHROOM4 REV3L DMRT1 NPIPB5 SMN1 LRRC37A3 ZNF626 PLD4 MARCKS GSN IDS ADGRE2 TANGO2 CSMD1 ANKRD36B HAPLN3 KANSL1 RAB38 DLG5 USP9Y SAMHD1 UBE2E3 BCAP29 BACH2 SH3D19 GRIN2B SMG1 PTPRK HMGA2 TTC33 ARL17A PPP4R3B NBPF10 SERTAD4 BAG6 PDK4 HIF3A SSX2B SSPN SMPD4 ATAD3B TNNI2

Column: 41467_2023_38432_MOESM8_ESM.xlsx-Supplementary_Table_4-Gene_1_id_5end_fusion_partner
Caption: (G3) involving CDKN2A and TMEM17, which represents a mechanism for CDKN2A inactivation (Supplementary Data **5**)  Supplementary Data 5
Genes (167): PCSK5 ARID4B CDK11B PTCD2 MED1 LMOD3 DCN PTPRZ1 ADAMTS12 HSPE1 RNF152 FKBP9 ITGB8 ARHGAP24 RPL38 CPAP PCM1 TMEM116 PRKAA1 RPS20 PKP3 PPIP5K1 JARID2 COQ8B ELMO1 WNK1 AMD1 DUS4L VPS13C CPD ST6GALNAC5 SNX27 ARSI CYP4F11 GOLGA2 WIF1 EBF1 ASPA SYT8 KPNA1 AP3S1 ANKRD36B USP34 SAMHD1 CLMP HR AHR HACL1 PDE1C ZNF91 SACK1D CFAP300 ARL4A SS18 RPA1 DCBLD2 OLFML2A DDX11 NOTCH2NLA ARL17A DNAJC3 TNRC18 UPK3B CTSC C6orf47 ADAMTSL1 TAF15 PEAR1 BACH2 PARP8 TMSB4Y PIK3C2G DHX40 MED8 GOLPH3 CDK6 NPL UBE2R2 CDH11 THBS2 WASHC1 KRT1 APOD PSPC1 STAG3 TRIM22 ATF1 TFG CDKN2A LRAT SERF1A GRHL1 NPEPPS NPIPB5 PRIM1 POM121 CCNI CRIM1 DENND2B TARDBP NAIP FRG1 NSF ZRSR2 SHROOM4 HIF3A LRBA SIDT2 MTG1 JMJD6 FKBP5 GALNT11 RBAK FBXO25 VWA1 PDE4DIP MFGE8 ESF1 ZMYM5 ADGRE5 NRCAM TRIM29 BPTF SMG1 RAB35 AHNAK RPLP1 SEC31A BMS1 GNAL FBXL7 AZGP1 PPP4R3B ZNF451 SLC29A1 FAM133B DNAJA2 COL1A2 KRT10 PURB LPP SAMD5 PCYOX1 ARHGAP1 ZNF708 ZNF384 SCD TTC33 PLOD1 HIVEP2 EPB41L2 ACAD8 ARL17B FADS2 PMP2 CCDC80 USP9Y PKD2 KANSL1 CFLAR BMPR1B CD44 RCOR1 CANX IGSF3 BANK1 HMGA2

Column: 41467_2023_38432_MOESM8_ESM.xlsx-Supplementary_Table_4-Gene_2_id_3end_fusion_partner
Caption: (G3) involving CDKN2A and TMEM17, which represents a mechanism for CDKN2A inactivation (Supplementary Data **5**)  Supplementary Data 5
Genes (160): ZNF723 OTOGL LPP PDZD2 DLG5 SP140 BACH2 SERTAD4 TMTC1 NPIPB5 ARL17A RAB38 PLS3 CYP4F11 CCDC80 YAP1 ANO3 WDR3 KRT1 ZNF626 TTC33 PKD2 GRIN2B LPA IDS EIF4A2 LTBP4 SCD TMEM17 PCSK5 HSP90AB1 CYTH1 ACE2 COLQ XAGE3 ATAD3B TANGO2 SRP19 DHX9 OCLN AOAH AP3S1 LIMD1 SNF8 PMS2 DISP2 GJC3 ANKRD36B HORMAD1 SH3D19 UBE2E3 SP9 NBPF10 GRHL1 ADGRG7 METTL25B ELOVL1 SSX2B WWOX DMRT1 COL3A1 SSX4 PTPRK GLB1L3 RPLP1 SSX2 FN1 ZNF430 USP9Y HAPLN3 SMPD4 LRRC37A2 PMP2 CPAP COL1A1 PDK4 ARL17B NUMBL TEAD1 AHR CDK11B SMN1 CDKAL1 ZMYM5 SCART1 LRRC37A3 KRT10 CRLF2 REV3L PLD4 HMGA2 PPP4R3B SASH1 ST6GALNAC5 PRKAA1 ADGRE2 SEC31A PCBP2 NACA POM121 DNAJC3 GLIS3 CYB5R3 PLXNB3 NBPF9 FABP5 RBMS2 GGNBP2 SSPN MARCKS TNNI2 CSMD1 BANK1 FRG1 SSX1 TTYH2 SNTB1 SMG1 IGFBP5 IMMP2L SAMHD1 ATP5MC2 SHROOM4 ITGB1 PDE1C HIF3A TBC1D3 GGT1 JAK2 KANSL1 DHX35 RBAK FAM133B GSN CATSPER2 BMPR1B LORICRIN BCAP29 CAMK2A BAG6 TAS2R19 AHNAK LRRC71 PSPC1 HMGN2 FBN1 CHRDL1 NEBL APOD CLMP IL3RA TAGLN C3 CDC73 GALNT11 FAM193B MINPP1 RBM46 KRABD5 MOB4

Column: 41467_2023_38432_MOESM6_ESM.xlsx-Sheet1-MPNPST-G1_Differentially_Expressed_Genes; 41467_2023_38432_MOESM6_ESM.xlsx-Sheet1-MPNST-G2_Differentially_Expressed_Genes; 41467_2023_38432_MOESM6_ESM.xlsx-Sheet1-NF-G3_Differentially_Expressed_Genes
Caption: keeping with previous studies, we identified NF1 as the most frequently altered gene, with 2**3**  Supplementary Data 3
Genes (124): NOTCH1 TWIST1 BMP7 CDKN2A VIM MAL CD74 NANOG DRP2 CDH12 NGFR GLI1 HHIP GAP43 ITGA4 CXCL12 RSPO2 CTNNA2 BDNF FABP4 ALDH1A1 APOD ZEB1 PLP1 MITF MDM2 CCN4 FOXP3 CHD7 WNT11 FOXD3 GLI2 CHD4 FOXC1 MYCN DHH CHD5 NGF JUN ID2 PMP2 CHM MPZ MAG MYOC ITGB8 SERPINE1 ITGB1 GFRA3 NEUROG2 JAG2 GAB1 PAX3 NUMB OLIG2 SOX10 ERBB3 IGFBP6 MATN2 TWIST2 NRG1 JAG1 GFAP SNAI2 BMP4 HIP1 SOX2 CCND1 SEMA5A CXCL2 CHD6 SMO STAT2 NF1 CTNNB1 HES1 PLP2 PTCH1 EED OTX2 NFIB PAX6 LINGO1 POU3F1 GLI3 L1CAM WNT5A SEMA3B SHH NOTCH2 CHN2 ZEB2 CDH3 PMP22 ALDH1L1 GREM1 APOE EGR2 LAMA2 GDNF HES5 RUNX1 SLIT2 TFAP2A CHN1 CDH1 APOA1 NES SERPINE2 S100B FOXM1 SUZ12 CLDN1 CDH2 ADGRB3 SNAI1 ITGB7 GAS1 RUNX2 SOX9 MMP7 CCNE1 MBP ASTN1
